Paper: PMC8278752
Source: Rummagene, which extracts columns of genes from supplementary tables. Genes are given as human symbols even where the study used another organism, and not in the table's order.

Column: 13287_2021_Article_2450.nxml--Gene
Caption: Green I kit (Roche). GAPDH was used as an endogenous control. The primers (Table **1**)  Primers used in this studyGAPDHIDOHGFVEGFTGF-βIL-6IL-10
Genes (6): GAPDH, HGF, IDO1, IL10, IL6, VEGFA
